Paper: PMC4305369 (part 2 of 2)
Gene lists read by software from the paper's tables and supplementary files (Rummagene). Names were converted to human gene symbols, whatever the organism studied; row order is not kept.

Column: mmc2.xlsx-cBC-GeneSymbol
Genes (2437): AADACL4 AARSD1 AATF ABCB10 ABCC1 ABCC5 ABCC8 ABCG1 ABCG2 ABHD6 ABLIM1 ABRAXAS1 ABTB3 ACADL ACAP3 ACBD7 ACKR3 ACOT7 ACOT8 ACSBG2 ACSL1 ACSL5 ACSS1 ACSS2 ACTA1 ACTA2 ACTC1 ACTG1 ACTN1 ACTN2 ACTR5 ACVR2B ACYP1 ADAD1 ADAM23 ADAM28 ADAMTS1 ADAMTS13 ADAMTS2 ADAMTS5 ADAMTSL2 ADAMTSL3 ADAP2 ADCY9 ADD1 ADD3 ADGRG3 ADGRL2 ADIPOR2 ADM ADORA2B ADPRH ADRB2 AFAP1 AFMID AGA AGAP3 AGK AGPAT2 AGTR1 AHCTF1 AHNAK AHR AHRR AIF1L AK1 AKAP12 AKAP17A AKAP8L AKR1B10 AKR1D1 ALCAM ALDH1L2 ALDOB ALG2 ALG6 ALOX5AP AMFR AMN1 AMT AMY1A AMY2A ANAPC7 ANG ANGPT1 ANGPTL2 ANK2 ANKIB1 ANKMY1 ANKRD1 ANKRD10 ANKRD22 ANKRD44 ANKRD49 ANKRD50 ANKRD9 ANO3 ANP32B ANTKMT ANTXRL ANXA1 ANXA11 ANXA13 ANXA2 ANXA5 ANXA7 AOAH AOX1 AP1S2 AP1S3 AP3B2 AP3M2 AP3S2 APOA1 APOD APOO APP AQP1 AQP9 AR ARAP3 ARB2A AREG ARFGAP1 ARG2 ARHGAP11A ARHGAP12 ARHGAP15 ARHGAP22 ARHGAP25 ARHGAP26 ARHGAP28 ARHGDIB ARHGEF18 ARHGEF19 ARHGEF38 ARHGEF6 ARHGEF9 ARL10 ARL2BP ARL4A ARL5B ARL6IP5 ARMC2 ARPC1B ARPC3 ARPC4 ARPC5 ARPC5L ARRDC1 ARSB ARSJ ARSK AS3MT ASB9 ASCL1 ASCL3 ASNS ASPH ASPM ASPN ASPNAT ASS1 ASTE1 ASTL ASZ1 ATF3 ATG12 ATL1 ATOH1 ATOH8 ATP10A ATP11B ATP1B1 ATP2A3 ATP2B1 ATP6AP1 ATP6AP2 ATP6V0A4 ATP6V0D2 ATP6V0E2 ATP6V1C2 ATP6V1D ATP6V1G3 ATP8A1 ATP8B1 ATXN1 ATXN7 AUH AURKA AXIN1 AXIN2 B2M B3GAT2 B3GNT2 B3GNT5 B3GNT7 B4GALNT4 BAALC BACE2 BAG1 BAG2 BAG3 BAIAP2L1 BAMBI BARD1 BASP1 BATF3 BAZ1A BBS12 BBS5 BCAR1 BCAS3 BCAT1 BCDIN3D BCL11A BCLAF1 BCO1 BDKRB1 BDNF BEND4 BEST1 BHLHE23 BHLHE40 BIN2 BIRC5 BLNK BLVRA BMAL2 BMI1 BMP1 BMP2 BMP2K BMPER BMPR1B BNIP3 BOC BORA BPHL BPI BRCA1 BRCA2 BRD1 BRD2 BRIX1 BST1 BTBD10 BTBD3 BTC BTD BTG1 BTG2 BTG4 BTK BTN1A1 BUB1 BUB1B C1GALT1C1 C1QA C1QB C1QBP C1QC C1QTNF12 C1QTNF3 C1S C3 C3AR1 C8G CA10 CA3 CAB39L CABP1 CACFD1 CACNA2D1 CACNG3 CACYBP CADM1 CALD1 CALML3 CALN1 CALR3 CAMK2D CAMK2G CAMKK2 CAMP CAPN2 CAPN3 CAPRIN2 CARD11 CARMIL1 CASP1 CASP6 CASP7 CAST CAV2 CAVIN1 CAVIN2 CBLN1 CBLN2 CBLN4 CC2D2A CCAR1 CCDC112 CCDC125 CCDC14 CCDC167 CCDC51 CCDC59 CCDC6 CCDC61 CCDC66 CCDC69 CCDC77 CCDC80 CCDC81 CCDC85A CCK CCL4 CCN1 CCN2 CCN4 CCNA1 CCNA2 CCNB2 CCNB3 CCND1 CCND3 CCNE1 CCNE2 CCNF CCNI CCNI2 CCNJL CCPG1 CCR5 CCT2 CCT5 CD109 CD1B CD1C CD200R1 CD24 CD28 CD300A CD38 CD44 CD47 CD59 CD72 CD74 CD80 CD81 CD82 CD83 CD9 CD99 CD99L2 CDC20 CDC25A CDC42BPA CDC42EP3 CDC45 CDC7 CDCA2 CDCA7 CDCA8 CDH1 CDH11 CDH13 CDH2 CDH3 CDK1 CDK19 CDK2AP1 CDK8 CDKN2A CDKN2B CDKN3 CDO1 CDS1 CDX2 CEBPA CEBPB CELA2A CELF2 CENPC CENPF CENPH CENPL CENPM CENPQ CENPT CENPU CENPW CEP104 CEP135 CEP170 CEP19 CEP55 CEP85L CEP89 CEP97 CERCAM CERK CFAP36 CFAP45 CFC1B CFI CFL2 CGNL1 CH25H CHAC1 CHAF1A CHCHD4 CHD2 CHIA CHIC2 CHN2 CHORDC1 CHST13 CHST9 CHSY1 CHTF8 CIP2A CIRBP CISD1 CISD2 CISH CIT CITED2 CITED4 CKAP2 CKAP4 CKB CKS1B CKS2 CLDN1 CLDN3 CLGN CLIC2 CLIC4 CLK1 CLK4 CLMN CLMP CLN6 CLSPN CLSTN1 CLU CMBL CMPK2 CMTM7 CMTM8 CNIH2 CNN2 CNN3 CNOT12 CNOT2 CNP CNR1 CNRIP1 CNTN1 CNTN4 CNTNAP5 COA8 COCH COL11A1 COL12A1 COL18A1 COL1A1 COL1A2 COL3A1 COL4A1 COL4A4 COL4A5 COL5A1 COL5A2 COL6A1 COL6A2 COL6A3 COL8A1 COL8A2 COLGALT2 COMMD1 COMMD4 COMMD6 COMP COMT COPG1 CORO2A COTL1 COX20 COX7A2 CPD CPE CPNE4 CPNE8 CPSF6 CPT1A CPZ CRABP1 CREB3 CREB3L1 CREB3L2 CREG1 CREG2 CRIM1 CRIP2 CRMP1 CRTAP CRYBA1 CRYBB1 CRYBG2 CRYL1 CRYM CSF1R CSF2RA CSF3R CSRNP1 CSRNP3 CSRP1 CSRP2 CST7 CTBP1 CTBS CTDSPL CTHRC1 CTNNA2 CTNNA3 CTNNB1 CTNNBL1 CTNND1 CTPS2 CTSB CTSH CTSK CTSS CTSV CTTN CTTNBP2NL CUTA CUX1 CWC22 CWC25 CXADR CXCL12 CXCR2 CXCR4 CYB561A3 CYB5R2 CYB5R4 CYBB CYP26B1 CYP3A7 CYP4V2 CYP51A1 CYP8B1 CYRIA CYRIB CYTH1 CYTH4 CYTIP DACH1 DACT2 DAP DAZL DBX1 DBX2 DCBLD1 DCLK2 DCLK3 DCN DCTD DCTN5 DCUN1D3 DCUN1D4 DCX DCXR DDHD2 DDI2 DDO DDR2 DDX10 DDX25 DDX28 DDX4 DDX43 DDX50 DDX52 DDX55 DEK DENND1B DENND2C DEPDC1 DEPDC1B DEPDC7 DEPTOR DERA DERL3 DHCR24 DHCR7 DHFR DHRS11 DHRS2 DHRSX DHX33 DIAPH1 DIMT1 DIO3 DIP2C DIPK1A DKK1 DKK3 DLC1 DLGAP5 DLL1 DLX5 DMBT1 DMRT1 DMRT2 DNA2 DNAAF19 DNAAF5 DNAH17 DNAJA4 DNAJB4 DNAJB6 DNAJC12 DNAJC21 DNASE2B DND1 DNER DNMT3B DOCK10 DOCK11 DOCK8 DOK7 DPEP2 DPF3 DPH3 DPP10 DPT DPYD DPYSL3 DRAM1 DRD4 DSCC1 DSE DSP DTD1 DTL DTX3L DUSP1 DUSP26 DUSP29 DUSP4 DUSP5 DUT DYNC1I1 DYNLT5 E2F4 E2F6 E2F7 EAF2 EAPP EBF2 EBF3 ECD ECE1 ECHDC2 ECM2 ECPAS EDA EDARADD EDEM1 EDN3 EDNRB EEF1A2 EEPD1 EFHB EFHC2 EFHD1 EFNA5 EGFR EGLN3 EGR1 EIF1AY EIF4G3 EIF5 ELAVL4 ELFN1 ELK3 ELMO1 ELOVL5 ELOVL7 EMB EMG1 EMILIN2 EML6 EMP1 EMP2 ENAH ENC1 ENPP2 ENPP3 ENPP4 ENTPD2 ENTPD5 EOMES EPB41L2 EPB41L5 EPCAM EPHA1 EPHA3 EPHX2 EPN2 EPSTI1 ERAL1 ERAP1 ERBB3 ERBB4 ERC1 ERCC6L ERG ERI2 ERO1A ERP29 ERRFI1 ESRP1 ESRP2 ESS2 ESYT3 ETF1 ETFBKMT ETV1 EVC EVI2A EVI2B EVPL EXD1 EXO1 EXOC3 EXOC4 EXOSC3 EXOSC9 EXT1 EYA4 F10 F13A1 F2RL1 F3 F5 F7 FABP3 FABP4 FADS1 FADS2 FAM114A1 FAM177A1 FAM180A FAM20A FAM20C FAM3D FAM53A FANCA FANCB FANCE FAP FARP1 FARS2 FAS FAT1 FBLIM1 FBLN1 FBLN2 FBP1 FBXL2 FBXL20 FBXL7 FBXO34 FBXO5 FCER1G FCN2 FDFT1 FDX1 FEN1 FEZF2 FGD4 FGF1 FGF12 FGF18 FGF2 FGF7 FGF8 FGFBP1 FGFR2 FGFR3 FGFRL1 FGL1 FHDC1 FHIP1A FHIT FHL5 FHOD3 FIBIN FICD FIGN FIGNL1 FILIP1 FKBP5 FKBP6 FKBP7 FKBP9 FLI1 FLRT3 FLVCR2 FMNL1 FMNL2 FN1 FNBP1 FOXA2 FOXG1 FRMD1 FRMD4B FRY FSCN1 FST FSTL1 FSTL4 FTL FUT7 FUT8 FXN FXYD6 FZD1 FZD2 FZD3 FZD6 FZD7 FZD8 FZD9 G0S2 GAA GAB1 GABRA1 GABRA6 GADD45A GADD45B GALK2 GALM GALNT17 GALNT2 GALNT3 GALNT5 GALNT6 GALNT7 GALNTL6 GAN GAREM1 GARRE1 GAS2 GAS2L3 GAS6 GATA2 GATA3 GATA5 GATA6 GATAD2A GBGT1 GBP7 GCFC2 GCG GCN1 GCNA GCNT1 GCNT2 GCNT4 GDA GEM GEMIN5 GEN1 GFER GFRA1 GFUS GGT1 GHDC GHR GHRL GIMAP5 GINS1 GJA1 GJB1 GJB6 GJC1 GK5 GLA GLDC GLI3 GLIPR2 GLMN GLRX GLT8D1 GLT8D2 GLUD1 GLUL GMNN GMPPB GNA11 GNAI1 GNAI2 GNAL GNE GNG12 GNG2 GNG4 GNL3 GNPDA2 GNS GOLGA4 GOLIM4 GOLPH3L GORASP1 GPA33 GPAM GPAT2 GPATCH1 GPATCH3 GPC4 GPD1L GPD2 GPR137B GPR149 GPR155 GPR160 GPR162 GPR39 GPR87 GPRC5A GPT2 GPX7 GPX8 GRAMD2A GRB14 GREM1 GRHL1 GRHPR GRID1 GRK3 GRK4 GRK6 GRP GRTP1 GSC GSDMA GSDME GSN GSTA3 GSTT1 GTF2B GTF3C5 GTPBP2 GTPBP4 GTSE1 GTSF1 GUCA2A GULP1 GUSB GYPC H1-8 H2BC17 HAAO HABP4 HACD4 HAGH HARBI1 HAS2 HAT1 HAUS1 HAUS3 HAUS6 HAVCR1 HBE1 HBG2 HCK HCLS1 HDAC11 HDGFL3 HEATR5A HECW2 HELLS HEMGN HEPH HERC4 HES1 HEXA HGF HHEX HHIP HIC2 HIPK3 HIVEP2 HJURP HKDC1 HLF HMGA2 HMGB2 HMGB3 HMGCL HMGCS1 HMGN1 HMMR HMOX1 HMX3 HNRNPAB HNRNPDL HNRNPH3 HNRNPK HOPX HORMAD1 HOXA4 HOXA7 HOXA9 HOXB7 HOXC9 HOXD4 HOXD8 HPCAL1 HPD HPDL HPGDS HPS1 HPSE HRH4 HS3ST2 HS3ST3A1 HS6ST2 HSD17B11 HSD17B4 HSF2 HSP90AA1 HSPA2 HSPA4L HSPA8 HSPB1 HSPD1 HSPH1 HTATIP2 HTR1B HTR2A HTRA3 HUS1 HYCC1 HYI IBSP ICA1 ID1 ID2 ID3 ID4 IDH1 IFI27L2 IFI30 IFIH1 IFIT5 IGF1R IGF2 IGF2BP3 IGFBP4 IGSF1 IGSF21 IGSF6 IKBIP IL13RA1 IL15 IL15RA IL16 IL17RD IL18 IL18R1 IL1R1 IL20RA IL2RG IL4 IL6 IL7 ILDR1 ILDR2 ILK IMPA2 IMPACT IMPG2 INCENP ING2 INHBA INO80 INPP5D INSIG1 INTS12 INTS6L INTS7 IPPK IQSEC1 IRAG2 IRAK1BP1 IRAK4 IRF1 IRF2 IRF6 IRF8 ISCA1 ISM1 ISY1 ITFG1 ITGA1 ITGA11 ITGA3 ITGA4 ITGAV ITGB1 ITGB2 ITGB3BP ITIH6 ITM2A JAKMIP2 JDP2 JMJD8 JOSD1 KANK1 KAT2B KAT7 KCMF1 KCNA10 KCNA5 KCNAB1 KCNB1 KCNG1 KCNJ11 KCNJ5 KCNK1 KCNK5 KCNMA1 KCNMB1 KCNN2 KCNS1 KCTD6 KDELR3 KDM4C KHDRBS3 KIAA0319L KIAA1217 KIF11 KIF14 KIF15 KIF18A KIF18B KIF20A KIF23 KIF24 KIF26A KIF2C KIF4A KIT KLF1 KLF13 KLF2 KLF3 KLF5 KLF6 KLF7 KLHDC8A KLHL32 KLHL6 KMO KNTC1 KPNA2 KPNA7 KRT14 KRT19 KRT8 KTI12 KYAT1 LACC1 LAG3 LAMA1 LAMA3 LAMA5 LAMB1 LAMB2 LAMC2 LAMP1 LAMP2 LAPTM4B LAPTM5 LARP6 LARP7 LASP1 LAT2 LATS2 LBH LBR LCP2 LDB2 LDHA LDLRAD1 LECT2 LETM1 LFNG LGALS1 LGALS3 LGALS4 LGALSL LGI1 LGMN LHFPL2 LHFPL6 LIFR LIG3 LIG4 LIMA1 LIMD2 LIN28A LIN28B LIPT1 LITAF LMCD1 LMNB1 LMO2 LMO4 LMO7 LNPK LOX LOXL2 LPAR1 LPAR6 LPCAT2 LPP LPXN LRATD1 LRCH2 LRIG1 LRIG3 LRP11 LRP1B LRP2BP LRP3 LRPAP1 LRR1 LRRC1 LRRC32 LRRC4C LRRC73 LRRC8B LRRTM4 LRSAM1 LSAMP LSM3 LSM7 LSP1 LSS LTBP1 LTF LUM LXN LY6E LY75 LY86 LY96 LYAR LYG2 LYN LYPD6B LYVE1 LYZ MAB21L2 MACF1 MACROD2 MAD2L1 MAD2L1BP MAEL MAFB MAGI2 MAK16 MAL2 MAN1A1 MAN1B1 MAN1C1 MAN2B2 MANBA MAP1B MAP1LC3C MAP2K5 MAP3K20 MAP3K5 MAP7 MAPK1 MAPK11 MAPK1IP1L MAPKAPK3 MARCKSL1 MARK1 MASP2 MAT1A MATCAP2 MATK MBD3 MBL2 MBLAC2 MBNL1 MBNL2 MBNL3 MCM10 MCM2 MCM3 MCM3AP MCM5 MCM6 MCPH1 MCTP1 MDK MDM2 ME1 ME3 MED10 MED22 MED26 MED4 MEF2A MEI1 MEIS2 MELK MEOX2 MEST METAP2 METRNL MFAP5 MFGE8 MGAT3 MGAT4A MGAT4B MGAT5 MGMT MGST1 MGST2 MICU2 MILR1 MIX23 MKI67 MKRN3 MKX MLF1 MLF2 MMACHC MMP14 MMP16 MMP17 MMP2 MMP23B MOCS3 MON2 MOXD1 MPHOSPH10 MPHOSPH6 MPPE1 MPPED2 MPZL2 MPZL3 MRPL22 MRPL28 MRPL46 MRPS10 MRPS23 MRPS30 MRPS35 MS4A15 MSANTD4 MSMO1 MSRA MSRB3 MSX1 MT3 MT4 MTA3 MTCL1 MTCL3 MTFMT MTFP1 MTFR1 MTG2 MTR MTRF1 MTSS1 MTUS1 MUC1 MVB12A MX1 MXD1 MXD4 MXRA8 MYB MYBL2 MYC MYCL MYCT1 MYEF2 MYH10 MYH15 MYH9 MYL2 MYL9 MYLK MYO1C MYO1F MYO1G NAA38 NAAA NAB1 NACAD NAF1 NANOG NAPEPLD NARF NASP NAV2 NAV3 NBL1 NCAM1 NCAPG2 NCBP2 NCEH1 NCF1 NCF2 NCF4 NCKAP1 NCKIPSD NCOR2 NCS1 NDC80 NDRG1 NDUFB1 NDUFB2 NECAP2 NECTIN3 NEFL NEFM NEGR1 NEK2 NEK7 NELFCD NET1 NETO2 NEURL1 NF2 NFASC NFE2L1 NFIA NFIB NFIC NFIX NFKBIA NGB NHEJ1 NHERF1 NHERF2 NIBAN1 NINJ1 NINJ2 NIPSNAP3A NKAIN1 NKAIN4 NKRF NKX2-5 NKX3-2 NKX6-2 NLRC5 NMB NMNAT3 NMRAL1 NOG NOL12 NOP2 NOP58 NOTCH2 NOTUM NOVA1 NOXO1 NPM3 NPTX2 NPY NQO2 NR0B1 NR2F2 NR6A1 NRK NRP1 NRSN1 NRXN1 NRXN3 NSD1 NSDHL NSG1 NSMCE4A NSRP1 NSUN2 NTM NTN4 NTNG1 NTRK3 NUAK1 NUAK2 NUCB2 NUCLEOLIN NUDT2 NUDT4 NUF2 NUFIP1 NUP153 NUP155 NUP210 NUP214 NUSAP1 NXNL2 OAF OASL OAT ODC1 ODF2L OGDHL OGG1 OLFML3 OPHN1 OPRM1 ORAI1 ORAI2 ORC1 ORC2 ORC6 OSBP2 OSBPL6 OSMR OSTN OTUD1 OTULINL OTX2 P2RX7 P2RY13 P2RY6 P3H1 P3H3 P4HA1 P4HA3 PABPN1 PACSIN3 PADI1 PAICS PAIP2 PAK1 PALD1 PALLD PALS1 PAM PAM16 PAMR1 PANK2 PANX1 PARD6B PARD6G PARM1 PARP14 PARP9 PARVA PARVB PARVG PATZ1 PAX7 PBK PCBD1 PCBD2 PCDH1 PCDH17 PCDH7 PCDH9 PCDHGA2 PCNA PCNX2 PCOLCE2 PCSK5 PCSK6 PCYT1B PDCD1 PDCD4 PDE4B PDGFA PDGFRL PDIA5 PDK1 PDLIM1 PDLIM5 PDLIM7 PDP1 PDPN PDZD11 PDZK1IP1 PDZRN3 PECR PEMT PENK PEPD PERP PEX12 PFKP PGBD5 PGD PGM5 PHAX PHEX PHF2 PHF5A PHGDH PHLDA2 PHLDB1 PHOSPHO2 PHPT1 PHYHD1 PHYKPL PI4K2B PIAS1 PIAS4 PID1 PIGA PIGM PIK3AP1 PIK3CD PIK3R1 PIK3R5 PINX1 PIP4K2A PIP4P2 PIP5K1B PITPNC1 PITX1 PITX2 PIWIL1 PKN2 PKP4 PLA1A PLA2G15 PLA2G4A PLA2R1 PLAA PLAAT1 PLAC8 PLAGL1 PLAU PLBD1 PLBD2 PLCD1 PLCD4 PLCG1 PLCH1 PLCXD1 PLD4 PLEK2 PLEKHO1 PLG PLK1 PLK2 PLK3 PLOD1 PLOD2 PLPP1 PLPP3 PLS3 PLSCR1 PLXDC1 PLXDC2 PLXNA4 PLXNC1 PM20D1 PMEPA1 PML PNLDC1 PNO1 PNRC2 POC1A POC5 PODXL POFUT2 POGLUT2 POGLUT3 POLQ POLR1B POLR1F POLR2D PON2 POSTN PPA2 PPARD PPARG PPAT PPDPF PPEF1 PPFIBP1 PPIF PPIL3 PPL PPP1R21 PPP1R9B PPP2R3B PPP3CA PPRC1 PRAG1 PRAM1 PRCP PRDM9 PRELID3A PRICKLE1 PRIMPOL PRKACB PRKAR2B PRKCA PRKCH PRKD3 PRKG1 PRKN PRLH PRNP PROCR PRODH PROS1 PRP4K PRPF38B PRPS1 PRR11 PRR13 PRR5 PRRG1 PRRG4 PRRX1 PRSS35 PRTG PRXL2A PSAP PSAT1 PSCA PSD3 PSIP1 PSMD12 PSMD6 PSMF1 PSPC1 PSPH PSTPIP1 PSTPIP2 PTCD1 PTEN PTGDS PTGER4 PTGES PTGS1 PTGS2 PTH1R PTHLH PTK2 PTK7 PTPMT1 PTPN22 PTPN5 PTPN6 PTPRC PTPRF PTPRK PTPRS PTRH2 PTTG1 PTTG1IP PTX3 PUDP PUM3 PVALB PWP2 PXDN PYCR2 PYGO1 QDPR QPCT QPCTL QRFPR RAB11FIP2 RAB12 RAB18 RAB19 RAB20 RAB36 RAB3GAP2 RAB3IP RAB44 RAB8B RAC2 RACGAP1 RAD17 RAD51 RAD52 RAD54L RAI14 RALGDS RAMP1 RAN RANBP1 RAP1A RAPGEF2 RARRES2 RASA3 RASGEF1A RASSF1 RASSF2 RASSF5 RASSF8 RBFOX2 RBM17 RBM20 RBM38 RBM46 RBM7 RBMS1 RBMS3 RBMX RBP1 RBP4 RBP5 RCAN3 RCBTB1 RCN1 RCSD1 RDM1 REEP5 REST RFC2 RFC3 RFC4 RFTN1 RFTN2 RGMB RGN RGS1 RGS14 RGS18 RGS2 RGS3 RGS4 RGS6 RGS7BP RHBG RHOJ RHOQ RHOU RHPN2 RIC3 RIF1 RIN2 RIOK2 RIPK4 RLF RLIM RMDN1 RMI1 RNASET2 RND2 RND3 RNF130 RNF152 RNF182 RNPC3 ROBO1 ROBO2 ROCK2 ROR1 ROR2 RP2 RP9 RPA2 RPA3 RPF1 RPIA RPP30 RPP40 RPS27L RPS6KA5 RPS6KB1 RPS6KL1 RRAD RRAGB RRBP1 RRM2 RRP15 RRP7A RSL1D1 RSPH14 RSPH4A RSPO3 RSU1 RTN1 RTN4R RUBCNL RUMY1 RUNDC3B RUNX1 RUNX2 RUNX3 RYBP RYR3 S100A10 S100A11 S100A13 S100A6 S100A9 S100B S1PR3 SACK1D SACS SALL1 SALL4 SAMD13 SAMD4A SAMD9L SAP30 SAP30BP SAP30L SARAF SASH1 SASH3 SCAF11 SCAMP2 SCARB1 SCFD1 SCG5 SCHIP1 SCIN SCN2A SCN8A SCNN1A SCNN1G SCRN1 SCX SDC1 SDC2 SDC4 SDCBP SDSL SEC23A SEC24D SEC61G SELP SEMA3A SEMA3D SEMA4D SEMA4G SEMA5B SEPTIN11 SEPTIN6 SEPTIN8 SERPINB6 SERPINE2 SERPINF1 SERPINH1 SESN1 SESTD1 SETBP1 SETD6 SETD7 SF3B6 SFR1 SFRP2 SFRP5 SFXN1 SFXN3 SGCE SGK1 SGK2 SGK3 SGO1 SH2D4A SH3BGRL SH3BGRL2 SH3BGRL3 SH3GL3 SH3GLB1 SH3GLB2 SH3KBP1 SH3YL1 SHISA5 SIAH1 SIM2 SIRPA SIRT2 SIX1 SKI SLA SLBP SLC10A7 SLC11A1 SLC16A10 SLC16A3 SLC16A6 SLC16A9 SLC22A3 SLC24A2 SLC24A4 SLC25A12 SLC25A25 SLC25A30 SLC25A33 SLC25A37 SLC25A4 SLC25A46 SLC25A47 SLC27A1 SLC28A3 SLC2A10 SLC2A6 SLC30A1 SLC30A6 SLC31A1 SLC31A2 SLC34A2 SLC35F1 SLC35G1 SLC38A2 SLC39A6 SLC41A2 SLC44A3 SLC46A3 SLC4A10 SLC67A2 SLC6A15 SLC6A6 SLC6A9 SLC7A5 SLC7A6 SLCO5A1 SLIT3 SLITRK2 SMAD7 SMAD9 SMARCA2 SMARCA5 SMARCB1 SMC1B SMC2 SMC5 SMOC1 SMPD3 SMURF2 SNAI1 SNAI2 SNAP91 SNIP1 SNN SNRK SNRNP35 SNRPA1 SNRPB SNX18 SNX20 SNX22 SOAT1 SOCS1 SOX11 SOX14 SOX17 SOX3 SOX4 SOX9 SP5 SPAG4 SPARC SPATA2 SPATA2L SPC25 SPI1 SPINK4 SPON1 SPON2 SPRY2 SPSB4 SPTSSB SPTY2D1 SQOR SRC SREBF2 SRFBP1 SRGAP1 SRI SRPK2 SRPX SRPX2 SRSF2 SRSF3 SRSF5 SSBP2 SSPN SSX2IP ST14 ST3GAL1 ST3GAL3 ST6GAL1 ST6GALNAC2 ST6GALNAC5 ST8SIA4 STARD13 STARD4 STAT1 STEAP1 STIL STING1 STK10 STK17A STK26 STK31 STK39 STK4 STOM STOX2 STRA8 STRBP STRIP2 STXBP3 SUCNR1 SULT1B1 SULT1E1 SURF2 SWAP70 SWI5 SWT1 SYCP3 SYK SYNC SYNE1 SYNM SYNPR SYPL1 SYS1 SYT12 SYT15 SYT17 SYT8 TACC1 TACC2 TACC3 TADA1 TAF8 TAGLN TAL1 TAP1 TAPBP TAX1BP3 TBC1D8 TBC1D8B TBC1D9 TBCCD1 TBCE TBK1 TC2N TCF7L1 TCFL5 TCP11 TCP11L2 TDRD12 TDRD5 TDRD9 TDRKH TEAD1 TEAD3 TENM2 TERB1 TESC TEX264 TFAM TFAP2A TFAP2C TFDP2 TFEB TFPI TGFB2 TGM2 THAP5 THBS1 THBS2 THG1L THRB THUMPD1 THY1 TIAM2 TIMM23 TIMP2 TIMP4 TIPARP TIPIN TJP1 TJP2 TK1 TLE3 TLNRD1 TLR6 TLR7 TM7SF3 TM9SF2 TMBIM1 TMBIM4 TMCC2 TMED3 TMEM11 TMEM119 TMEM120B TMEM121 TMEM135 TMEM140 TMEM169 TMEM170B TMEM18 TMEM242 TMEM26 TMEM38B TMEM43 TMEM45A TMEM45B TMEM61 TMEM64 TMEM69 TMEM82 TMEM97 TMF1 TMOD1 TMPRSS9 TMSB4X TMT1A TMTC1 TMTC4 TNC TNFAIP2 TNFAIP6 TNFRSF10B TNFRSF18 TNFRSF1B TNFRSF6B TNFRSF8 TNIP1 TNNC1 TNNC2 TNRC18 TNRC6C TNS1 TOM1 TOMM22 TOMM34 TOP1MT TOP2A TOX3 TP53BP2 TP63 TPBG TPD52L1 TPH2 TPK1 TPM1 TPM2 TPST2 TPTE TPX2 TRA2B TRAF3 TRAF6 TRAIP TRAPPC3 TRAPPC5 TRAPPC9 TREM2 TREML2 TRIB2 TRIM14 TRIM24 TRIM55 TRIM63 TRIM65 TRIM71 TRIP13 TRMT10C TRMT13 TRMT2B TRMT6 TRNAU1AP TRPC1 TRPC3 TRPC4 TRPM2 TRPS1 TRPV2 TSC22D3 TSHZ2 TSKU TSPAN1 TSPAN13 TSPAN15 TSPAN2 TSPAN3 TSPO TSPOAP1 TTC39A TTC8 TTF1 TTF2 TTK TUB TUBA3E TUBAL3 TUBB2B TUBE1 TUSC3 TVP23A TWIST1 TWIST2 TWSG1 TXLNG TYMS TYRO3 UACA UAP1L1 UBAP1 UBE2E3 UBE2H UBE2Q2 UBE2QL1 UBL3 UBTD2 UCHL1 UGGT2 UGT8 UNC5D UNCX UPK3BL1 USP18 USP2 UTP15 UTP20 UTP23 UTP3 VAMP1 VAT1 VAV3 VCAN VCL VDAC1 VEGFA VGLL1 VGLL2 VGLL3 VIM VIPR1 VIRMA VMP1 VSNL1 VSTM2A VSTM4 VSX2 VWA1 VWC2 WASF3 WASL WBP2 WDHD1 WDR4 WDR43 WDR47 WDR53 WDR77 WDR91 WEE1 WIPI1 WLS WNT10A WNT11 WNT3A WNT4 WNT5A WNT5B WNT8A WNT9A WSB1 WSCD1 WTAP WWC2 WWOX YAE1 YAP1 YES1 YIPF1 YIPF5 YPEL2 YRDC YWHAH ZAR1 ZAR1L ZBTB10 ZBTB2 ZBTB20 ZBTB43 ZBTB8B ZC2HC1A ZC3H12A ZCCHC24 ZDBF2 ZDHHC14 ZDHHC21 ZEB1 ZEB2 ZFAND2A ZFHX4 ZHX1 ZHX2 ZMYM2 ZMYND11 ZMYND19 ZNF217 ZNF280D ZNF503 ZNF518A ZNF568 ZNF618 ZNF639 ZNF704 ZNF770 ZNF830 ZNFX1 ZNRF2 ZP1 ZP3 ZRSR2 ZZZ3

Column: mmc1.xlsx-Table_S1-Unnamed_1
Caption: as internal control as described (Lavial et al., 2007, 2009). Primers are listed on **Table S1**  Table S1List of oligonucleotides used in real time RT PCR analysis and for in situ probes synthesis
Genes (64): ACVR2B AP1S3 CALR3 CCNA1 CCNB2 CD24 CDX2 CFC1B CLDN1 CLDN3 CTNNA3 DAZL DDX4 DKK1 DND1 DNMT3B ELAVL4 ENPP2 EOMES EPCAM ERBB3 ESRP2 FBXO5 FEZF2 FGF1 FGF8 GALNT3 GCNT2 GPR149 GPR87 GTSF1 H1-8 HEMGN KLF1 KRT8 LIN28A MPZL3 NANOG NOG NR0B1 NR6A1 OTX2 PERP PIWIL1 PPL RBP4 RBP5 RGN RNF152 SALL4 SOCS1 SOX2 SOX3 SOX7 SP5 SYT8 TESC TFAP2C TRIM71 TSPAN13 TTC39A UCHL1 UPK3BL1 VSX2

Column: mmc3.xlsx-Table_S3-1-Pluripotent_genes
Caption: Table S3-1. Short list of the most specific genes for each cell typeThe table presents the top genes according to the FC score as defined.Table S3-2. Summary of the David Analysis.The pluripotent associated genes were submitted to the David software
Genes (80): ACVR2B AMY1A ANK2 ANO3 AP1S3 ARG2 ARHGEF19 ASTL CBLN2 CD24 CDH1 CDS1 CDX2 CFC1B CGNL1 CLDN1 CMTM8 CNOT2 COL4A5 CRMP1 DACT2 DNMT3B DSP EAF2 EPB41L5 EPCAM ERBB3 ESRP1 ESRP2 ESYT3 ETFBKMT FGF12 FGFBP1 FGFR2 GJB6 GLUL GPAT2 GPR160 H1-8 ID1 IGF2BP3 ILDR1 IRF6 KLF1 KRT19 KRT8 LAMA1 LIN28A LRATD1 MPZL3 NANOG NEFM NMB NOXO1 NR6A1 OTX2 PDZK1IP1 PLBD1 RAB19 RBP5 RGN RNF152 SALL1 SALL4 SCNN1A SDSL SH3YL1 SLC16A9 SLC34A2 SOX3 SPTSSB TESC TFAP2A TMOD1 TRIM71 TSPAN13 UCHL1 WNT3A WNT5A ZAR1L

Column: mmc3.xlsx-Table_S3-1-cES_UUUU_genes
Genes (11): CLDN3 ENPP2 FGF1 GALNT3 GOLPH3L GPR87 PERP PPL PRR13 SYT8 UPK3BL1

Column: mmc3.xlsx-Table_S3-1-cBC_UUUU_genes
Genes (54): AADACL4 ACKR3 AHCTF1 ALDOB AMN1 BCDIN3D CCNA1 CCNB2 CD38 CDC25A CHORDC1 CLK1 CTNNBL1 DKK1 DLL1 EOMES FAM53A FBXO5 FGF8 GABRA1 GAN GATA5 GCN1 GRHL1 GRP HEMGN HSPH1 ING2 MTCL3 MYL2 NEK2 NKX2-5 NOG NR0B1 NXNL2 PINX1 POLR1F RBP4 RND2 RNF152 RYBP SGK2 SLC25A25 SOCS1 SOX7 SPTSSB TFAP2C TNIP1 TRAF6 TXLNG UNCX VSX2 ZBTB10 ZFAND2A

Column: mmc3.xlsx-Table_S3-1-PGC_UUUU
Genes (58): ACTN2 ADAD1 ASCL1 ASZ1 CA10 CALR3 CCDC112 CLGN CNTN4 CTNNA2 CTNNA3 DAZL DDX4 DDX43 DND1 DPP10 EFHC2 ELAVL4 EXD1 FEZF2 FKBP6 GCFC2 GCNT2 GPAT2 GPR149 GTSF1 GUCA2A LRP2BP MBLAC2 MEI1 NKX6-2 NRXN1 NTM NTRK3 PIWIL1 PNLDC1 POLR1B PON2 RBM46 RGS7BP RSPH14 RSPH4A RYR3 SMC1B SMPD3 SPINK4 STK31 SWI5 SYCP3 TDRD5 TDRD9 TDRKH TNNC1 TRIM63 TSPAN1 TTC39A TUBA3E ZAR1

Column: mmc3.xlsx-Table_S3-1-BM2_UUUU
Genes (125): ACSS1 ADGRG3 ALOX5AP ANG ANXA13 ARHGAP15 ARHGDIB ARPC1B ATP6V1G3 BIN2 BPI BTN1A1 C1QA C1QB C1QC C3AR1 CAMP CCR5 CD200R1 CD28 CD74 CDKN2A CLIC2 CNTN1 COCH CRIP2 CRYBB1 CSF1R CSF2RA CSF3R CST7 CTSS CYP3A7 CYP8B1 DMBT1 DMRT1 DMRT2 DNASE2B DPEP2 EDNRB EFHB EPSTI1 EVI2B F10 F13A1 F5 FCER1G FLI1 FMNL1 FOXG1 FRY FUT7 GAA GNG4 GRK4 GSDMA GSTA3 HAVCR1 HCLS1 HMOX1 HRH4 IFI30 IGSF6 IL1R1 IL2RG ITGB2 KLHL6 LAPTM5 LAT2 LECT2 LGALS1 LGALS4 LIMD2 LMO2 LTF LY86 LYG2 LYZ MAFB MATK MGST2 MILR1 MPPE1 MYB MYO1F NAAA NCF2 ODF2L P2RX7 P2RY6 PARVG PDCD1 PENK PIK3AP1 PIK3CD PLAC8 PLG PLSCR1 PLXNC1 PRAM1 PSTPIP1 PTPN6 RAC2 RASGEF1A RASSF2 RCSD1 RGS2 RUBCNL SAMD9L SASH3 SELP SPI1 STK10 STOM SUCNR1 TACC1 TLR7 TMED3 TMEM140 TMT1A TNFRSF18 TNFRSF1B TREM2 UGT8 VIPR1

Column: mmc3.xlsx-Table_S3-1-BM2_UUUU_1
Genes (22): ADGRG3 ALOX5AP BTN1A1 C1QA C3AR1 CLIC2 CST7 CTSS F10 FCER1G GNG4 GSTA3 HAVCR1 IGSF6 LAT2 ODF2L PRAM1 RUBCNL SPI1 TACC1 TLR7 TNFRSF1B
